Paper: PMC9330219 (part 1 of 7)
Source: Rummagene, which extracts columns of genes from supplementary tables. Genes are given as human symbols even where the study used another organism, and not in the table's order.

Column: DataSheet2.xlsx-Table_S4-Table_S4_Overlapped_significantly_differential_genes_from_the_Venn_diagram_n_108
Caption: Click here for additional data file
Genes (101): PTPRM, LIN7C, SF3A2, PRKAB1, PFN1, KIF2C, DGKA, CDC25B, RAP2B, ATF3, KPNA2, TRAPPC9, WNT3, BRD3, SH2D5, CCNB1, ANAPC2, PNMA1, TMEM147, LSM2, GSDME, TOM1, CDCA3, GPS1, CCDC86, RABGAP1L, ADCK2, KHSRP, PTTG1, KIF20A, ANTXR2, EDIL3, WDR54, NUMBL, GLCE, AHNAK2, CDH4, CRIP2, HIP1R, SEMA3A, PPP1R3G, VPS37B, ADM2, SHANK2, RPL17, NUDC, CAMK1D, ROBO1, EXOC4, NIPAL3, CCNF, FOXD1, SLIT3, NEK2, SAT1, ETV4, NAV1, CDT1, ADRM1, IRF2BP2, NOSIP, JUND, PDCD4, BLOC1S2, POLR2I, FAM81A, FZR1, ADAM22, PLPP3, SYNGR3, EIF3G, CYP4F11, TLN2, EMC9, CDCA8, GEMIN6, BRMS1, CFAP157, BTBD19, EEIG1, IMP4, ARPP19, ANXA4, SIPA1L2, UGDH, BOP1, GMDS, THSD1, GET3, PLK3, PECR, PLEKHM1, SACK1H, SLC4A4, RIT1, MEAK7, TNRC18, ENO1, ULK1, C6orf62, PLK1

Column: DataSheet2.xlsx-Table_S5-Table_S5_Significantly_differential_genes_in_cisplatin-resistant_A549_cells_compared_with_the_parental_cells
Caption: Click here for additional data file
Genes (1951): COX6A1, FEM1B, DAB2IP, MPHOSPH9, MEX3C, TES, LGR4, RAP2B, SDHA, TNFRSF10D, CIB1, LZTS2, NSFL1C, MPHOSPH10, FCSK, PGAP6, NADSYN1, SPATA18, TMEM250, STXBP2, DYRK1A, GPR137, RANBP2, TM7SF3, STK10, ZNF319, BAK1, TBK1, NAMPT, GRAMD4, PSMD2, ZNF518A, HIF1A, UGGT2, HBEGF, DKK1, EVI5L, PHETA1, TNPO1, IL6ST, TMEM63B, CTU1, MCAM, PRXL2A, TYMP, SNRPD1, DIPK2A, AKAP12, ACADVL, XPO1, FHL2, ATP5PB, BLVRA, SNRNP25, HDAC2, ACAT2, PTAR1, HSD17B14, ZBTB14, EIF4B, SFPQ, ACSS1, ZNF503, UGDH, PCBP4, ACSS2, FRMD8, FGF2, BPTF, KCMF1, ACTN4, REEP3, AGFG1, NOP53, THAP5, DYRK3, UBE3A, TNFRSF25, RABAC1, MPV17, NHERF1, ATP8B2, BPNT2, CEP20, CDIP1, PPIG, GMPPA, FLII, ARL8A, SLC37A1, RPL22L1, UHRF2, PPP4R2, ANAPC2, TUBG1, EVPL, TAF1, SET, BCKDK, MEGF8, G2E3, CUL4B, YWHAE, RBM15, GOLT1B, PPP1CA, HTT, VPS16, SLC52A2, SPP1, RRM2B, GMFB, AGPAT2, WBP1, GPAT3, MPP2, NID2, PPIF, ARL13B, FOXJ3, PHPT1, RAD23B, TMEM106B, RBBP6, NUCLEOLIN, CEBPZ, ATP13A1, NAA10, DNASE2, FAR1, S100A16, FDXR, MZT2A, CENPT, HSP90AB1, EEIG1, PPA1, PANK3, MCM8, CACTIN, VEZF1, RPF2, HGS, ZNF148, WDR90, CEBPG, RPL18, PNPLA6, RPS6KB1, HLA-A, PLXNB2, PTPN11, HAGH, CISD3, ABCD1, REEP2, SLC25A24, IGFBP7, MAGI1, BNIP2, CDKN1A, AGPAT5, RBM39, ZNF180, AKT3, PLK4, STOM, IL1R1, HSPB1, ZBTB41, PTPRF, LGALS3, TMEM161B, LEPR, PDS5A, DNPH1, RPS9, PALS2, CDCA7, SEC11C, TRPM4, IFRD2, MAPK8IP2, RETSAT, ALKBH7, SLC16A3, TRIP10, MID1, UBE2E1, PDF, CAPN1, PPP2CA, ARL4D, FAF1, CGGBP1, SUPT16H, MPP3, BRCC3, PROCR, APBB1, PML, RABL3, RPL10, ALDH3A1, NECTIN3, RRP8, DAPK3, FOXA2, LRP10, MFN2, NDC80, DPP8, NIPSNAP1, DHX9, GALNT18, EIF4A2, WTIP, IPO13, EMC10, CDH4, SPHK2, CDC27, CCDC124, QKI, MICOS13, PNKD, TFRC, SRSF4, LZTS3, UBALD1, PSMB9, ITPKC, SHC1, AMOTL1, ZDHHC20, TESMIN, XPO5, UFD1, PLEKHG5, CA12, SLC43A2, POLR2I, ITPA, MAN1B1, CBX3, SPIRE2, CC2D1A, FBXW2, SLC75A1, KCNN4, THUMPD1, DPYD, STT3B, OSBPL8, MFGE8, KAT6B, ZNF507, SLC7A11, CHD1, ZFYVE21, OAS3, BAIAP2, CIC, P4HA2, PRDX5, OSGIN2, STUB1, GPR108, DCK, SLC16A1, MOB4, MEGF6, TMED5, RIF1, CCNG2, USP7, MRPL27, SMC5, WDR89, PSMB8, AFG2A, TCEAL3, ZNF639, POGZ, UPF2, TUBA1A, SESN2, KPNB1, MVP, ALDH16A1, LTBP2, PRP4K, KIFC2, SULF2, VDAC1, MTX3, DKK3, SFN, PPP1R15B, USP35, CHEK1, MTCH1, OCIAD1, CCND1, NXT2, KNTC1, WDR6, LARP1, PPP3CB, RRP7A, HJURP, SFT2D2, UNC45A, PLIN3, SHTN1, ARHGAP21, COL27A1, IRF5, LRWD1, FAM111B, NOP56, MCM6, UBB, PIDD1, RNF145, KMT2C, DMWD, PPRC1, TMUB2, GRPEL2, MAPK6, RSL1D1, SLC16A7, NUP50, HSPA13, FAM20B, ERI1, BMP6, TYK2, AHCTF1, SEC61A1, CREB1, FAS, PAICS, USP37, DSC3, GOLGA4, MBNL1, NUDT22, RDX, CPSF2, PLPPR2, PBRM1, POLR2M, ZNF354A, FBXO6, ELF1, SLC2A8, KCTD9, IDH3G, ARHGAP27, HSP90AA1, SPEG, MRPS18A, BAG2, CCDC6, KIF23, XPOT, ALDH1B1, KYNU, ZNF24, ARHGAP29, CCT6A, ICE2, GNB2, UNC93B1, GATD3, CDC6, NFIA, LIN54, PLEKHF1, TRDMT1, BCCIP, MRPL49, FHOD1, LSM7, INF2, DUSP4, LARS1, ADA, PRKAB1, ITGB1, OSBPL7, ACSL4, LRRC75B, SF3B1, ZMAT3, HSP90B1, DTX2, TOLLIP, GABPA, MCM10, GCLM, CAVIN3, MOB3C, PLEKHH3, SORCS2, PTOV1, PSMB4, PPAT, STAG2, MYO1C, GINS1, MAPK1IP1L, E2F1, SERINC1, IDE, UGCG, NUP153, ATE1, TNRC6A, VIRMA, MRPL4, WAPL, NLRX1, DARS1, TMEM123, INO80D, MGST1, NLGN2, HLA-C, HMGCL, SYNCRIP, DEK, SRXN1, PABPC4, KPTN, PRKCD, CELF1, HEATR1, VPS26A, SETD2, GULP1, MOGS, PICK1, SSNA1, SPPL2B, EVA1B, SUSD6, DHX38, LIG1, GMIP, GM2A, AQR, SERTAD1, NR2C2, TAF1D, TBL1XR1, MIMS2, MRPL50, TOPBP1, ADPRHL1, PFN1, ZNF219, SMOC1, SAC3D1, SREK1, ASF1A, AGBL5, GDI2, RASSF7, CDC42BPG, CAPRIN1, NLN, MRPL14, MET, GALK1, CDC5L, CSDE1, CAMK1, LMNB1, RNF215, CCDC106, CENPX, ANXA1, SYNGR2, IGF2BP3, PPM1B, ST3GAL2, SP1, TMEM120A, MYO6, TNFAIP3, PTGES2, TMEM208, MMS22L, CUEDC2, KCTD3, RPL9, ZNF444, SLX9, RPS6KA3, SH2D5, SLC12A4, COL6A2, CEP250, HLTF, EIF3E, DLGAP5, RFX5, ZWILCH, FHIP2B, POLR2E, HYAL3, NACC2, THSD1, MICALL1, HSPD1, NOL10, USP16, TMEM132A, DDX18, BCL2L12, ADGRE1, COMMD4, TJP1, GSDMD, OSGIN1, S1PR3, FAT4, TRABD, PRKCA, HNRNPF, UTRN, PLS3, TSSC4, PI4K2A, CERCAM, ICE1, FAM3A, ORC4, DRAM1, EPOR, NEGR1, SELENOI, SPRED1, YIF1A, CAMKK1, CDK5, PDLIM2, SRSF2, TMX2, KRT15, AKR1C2, KDM3A, SPAST, BUB1B, RETREG2, ICOSLG, SEPTIN8, RNF7, PPP1R3C, FAM241B, TPRG1L, NETO2, FUBP1, ZNRD2, VPS51, OGT, SNX6, COIL, RRAD, ASPH, CPNE2, ARHGAP17, TFPI, LRP1, H1-10, WWOX, ATF1, SYPL1, ABTB2, EXOC5, CREB5, ZNF484, SCFD1, SIN3B, PABPC1, TFG, MICAL1, TKFC, CDH24, FAM168A, PRPF38A, VGF, SLC4A7, SLC71A2, POLD4, TRAF7, MED13, ZBTB7B, NBN, ZNF644, FOSL2, MED13L, KBTBD2, PUS7L, FANCC, PACSIN3, SPATA20, CD164, EPN2, SLC25A29, PEA15, SLC12A9, NBEAL2, PDXK, MDM4, SLC25A42, MPV17L2, ABCA7, ALMS1, TBC1D15, ESF1, GTF2H1, XRCC1, OTULIN, MPZL1, GTPBP10, AIMP1, NKX3-1, DCLRE1A, ZC3H15, ARF5, WASHC4, HSD17B11, ORC5, EIF5, ARGLU1, CREBZF, RPS3, MAST3, TMX3, MGAT5B, PYROXD1, UBE2V2, CEP97, INTS1, RHBDF2, CENPF, FAF2, NAP1L1, TRIM59, SHISA4, DCXR, OS9, GREB1, TNRC18, TP53INP1, JCAD, ANP32E, ARAP1, VIM, TUBA1B, A4GALT, SESN1, TPRA1, BUB1, MAT2A, AGPS, GADD45A, TOR1AIP1, DIS3L, TFAP2C, PPP1R16A, THOP1, IDUA, PHLDA1, INA, OTUB2, MKKS, VPS13C, TMEM40, VPS37B, SNX5, THOC1, XPC, PITPNB, PKN1, UBE2R2, METTL26, TSPAN15, CAPN10, MNX1, PDS5B, MIS12, DDR1, AK1, HIP1R, MRPL1, IFI27L2, ITM2C, PITPNM1, NINJ1, SLC2A6, ATF7IP, CYP2S1, TWF1, TLCD1, GPSM1, RAB42, FAM50A, GPD2, GNA13, FOXN2, NBEA, HNRNPA2B1, CUTC, BAG5, PEX6, BCAR1, ZBTB2, ALG13, LAMTOR4, PLEKHM2, ASAP3, SACS, RBMS1, NECTIN2, TRIM8, GNL3, TP53I3, HSPA14, TRPT1, GLIS3, LMO7, CASP8AP2, SSH3, CSNK2A1, SSR3, FTO, DEPDC1, RPS2, METAP1, TUBB4B, KIAA1958, SRPK1, NEO1, C11orf68, GGT1, PRRC2C, RACGAP1, GNAI3, GAA, SEPTIN7, HSF1, NUDT14, CITED4, DPY19L3, NFKB2, TMCC2, SRSF1, STARD3, ZSWIM8, IER5, TM9SF2, NIBAN2, BTBD6, WASL, DTL, MRPL19, NPTXR, CCDC142, GRHPR, PEG10, JOSD2, GOT1, TASOR, DDX54, HMOX2, MAK16, BRD4, MRPL28, SERF2, HSPG2, HELZ2, CRAT, CLSPN, AP1S1, TLE3, FKBP8, COL12A1, CTSC, MIS18BP1, PAK2, PEAR1, PWWP2B, ATP2B1, ARPP19, E2F7, SLBP, MYLK, PHF14, PALM, LAMB2, CBR3, HDAC1, ENOPH1, EIF3G, NRBP2, SLC47A1, DHX29, AP1G2, FAU, SCAF11, PMAIP1, PXN, TMEM205, ZFPM1, RRBP1, SGO2, SIPA1, CHML, TMEM63A, ZCCHC2, PDZD8, PACS2, ATP6AP1, CRYBG1, REX1BD, AMD1, CUL5, G6PC3, AAGAB, NCKAP1, IQCN, VAPA, IRAK1, DRAP1, MAP3K20, AGO3, ETAA1, WDR76, HK2, RPL22, COPS2, EIF3J, CDKN1B, LCORL, TIPIN, RPS6KB2, CFL2, GINS2, TRA2B, HNRNPU, ZFC3H1, ENAH, STX10, SETD5, NTPCR, NAA16, SP3, YBX3, LTBP4, SHLD2, STRAP, DMPK, TSPAN14, FLYWCH1, TFDP1, HRAS, HSPA5, GRN, C3, TAOK2, PLSCR1, STK11, PLXNB3, OPLAH, MCRIP2, CENPW, ATRX, MORC4, TYSND1, PHF1, CCDC91, RIPOR1, GATA2, DHX36, TPX2, ERCC6L, SLC48A1, NDUFS2, CDCA8, KIF18B, JMJD1C, CD59, ZNHIT6, CARD10, UBALD2, TUBB6, DDX21, NUCKS1, PLK3, NRP1, TMX1, NRAS, COL16A1, CYTH2, MTR, MED15, CEP164, PIM2, DGAT1, FURIN, XRCC2, NOL11, EHD1, TAOK1, LOC128125822, NUDT16, KAT6A, C9orf78, KMT5C, ASTN2, SDC1, RPS27L, DHDDS, CCNG1, LLGL1, YIF1B, CCDC9B, ACER2, SEC62, GALNT1, LRPPRC, SMC3, TMEM38B, GSR, DKC1, CEP135, EHBP1L1, BBX, NEBL, PLAAT3, ABCC4, ISCA1, CLPP, MIB2, FIS1, PAPPA, PIEZO1, NASP, HOMER3, RPL17, SACK1H, ACAP3, ZMYM1, TMEM171, NUP54, APBB3, LPIN3, FMNL2, UBXN2B, ANAPC1, AP2A1, ARL6IP1, STAT3, THRAP3, DPYSL4, PPP1R9B, RAB1B, APOBEC3C, RTN3, PLD2, TNNT1, TOM1L2, AHNAK2, WDR36, ZCCHC10, CENPE, MED12, COX7A2, SPSB2, CNOT7, HAUS5, HSD17B10, RELT, SLC66A2, DCTN5, SLC38A10, INO80, DCP1B, DHX15, TRAPPC9, APLP1, LAMB3, LATS1, PPP4C, BBS4, C1orf122, RSRC2, PLOD2, RHPN1, AEN, ISYNA1, HDGFL2, QSER1, CYB5R3, FARSA, CEP63, ELOB, MARVELD1, EXOC7, PPP2R5B, KCNF1, MORF4L1, MCM5, IER3IP1, BMP1, ARFGAP1, NOP58, HMOX1, HSPA4L, NR1D2, SLC4A2, YWHAZ, RAB11FIP2, ABHD2, KIF20A, KIF3C, ELOVL5, TGFA, AKR1B1, PTTG1, SMIM15, TNFRSF14, RUSC1, EBAG9, SHISA5, CHORDC1, TOMM20, HELB, NME3, NEURL1B, GNPNAT1, SRSF9, CDC20, TGFBR2, PCNA, PAQR3, BBC3, GSS, OLFM1, CHPF2, COMMD10, SELENOO, MIDN, PMM1, SARS2, SLC27A1, CHRAC1, PRKX, GRAMD1A, GMEB1, UTP20, SFXN3, MEAK7, ZNF428, LRRFIP1, RLIM, LBR, MDM2, SH3GLB2, NR2F6, AKAP17A, STAT5B, AKT2, PTGR1, MICALL2, CDC34, MAPK8IP3, KTN1, CNOT6, SRSF11, WAC, PMP22, NDC1, DLG5, ECHS1, PSME2, MCMBP, RANGAP1, WDR43, UCKL1, SRP9, ATP6V1F, TNIP1, RHOT2, RPS19, FBXO5, KAT2A, WDR12, BCL2L1, USP20, PAWR, MDC1, HACD3, UTP18, SPDL1, MED24, ELFN2, COL7A1, TSLIG3B, SLC38A2, GAS6, NDUFV1, TCIRG1, RUVBL2, ALDH4A1, DDX6, ORC1, CUL7, ESYT2, ATP6V0B, MKI67, TNFSF9, POLR3G, DBN1, SLC44A1, SMC2, PLAU, NOC3L, MKNK2, PNPT1, SLC9D1, STRN, RAC1, CUEDC1, MOV10, NKD2, TGM2, GPC6, TNFRSF10A, CDCA2, DPP7, TICAM1, SEMA3C, PDK2, ZZZ3, TSPO, HSPA9, ARRDC1, SLC9A1, PRKAA1, LMAN1, EIF4G2, ABCC2, NUDT21, KLHDC7A, MCM3, PLEKHA2, KIF5B, DHFR, NTAN1, TIMM13, G3BP1, CLIC4, DEF8, UBE2J1, AVL9, NPR3, NOLC1, PHLDB3, EVI5, FBXL6, IPO7, MRPL12, ATF6, EML2, PGPEP1, TSPAN17, ARHGEF1, IFI6, PCED1A, NCLN, CXADR, SLC66A1, TMEM161A, NOL8, AJUBA, BLVRB, CKB, DDX3X, AHR, KCTD17, KPNA4, NAPG, RFXANK, BCLAF1, SEMA6B, POLA1, GLS, CSNK1G2, AHCY, RAD21, GLTP, DDB2, AMDHD2, HTATSF1, NXN, RTL8C, ATP6V0E2, NSMF, CD24, ACCS, TXNRD2, POMGNT1, YTHDF3, GDF15, HABP4, PTPRU, SPINT2, LARP4, CDC37, HES2, RABGGTA, PDIA3, NHLRC2, TOMM70, AGRN, UBA52, NAA25, DPY19L1, ZNF513, FARSB, SPR, ATG2A, UBTD1, LY6E, ARB2A, NCDN, SUZ12, CCDC71, HAUS6, SINHCAF, IP6K2, GTF2A1, ZFR, TAP1, NEDD4, GSTO1, NDUFB2, GPX1, LIF, MTDH, SLK, CEP131, ABHD8, EME2, CNPPD1, CORO6, FDPS, PNPO, EIF2S1, TTK, KIF11, ARID3A, EEF1A2, TLE5, CLP1, NCKAP5L, EIF6, CALU, YWHAG, BCL7C, U2SURP, PTPRS, MYBL1, CDR2L, LDHA, LYPLA2, C1QTNF1, GTF3C4, RPS15A, TRADD, TNFRSF10B, PGGHG, LCLAT1, PARP10, RSL24D1, NACA, NDUFS7, MLPH, CELSR3, CYC1, MCM4, TCF7L2, PLXNB1, SMC4, AURKAIP1, LMNA, NCOA3, MAP4K4, TP53I11, DDX1, SYNPO, CLIP2, TMEM175, ANP32B, ABCB9, ZNF512B, KIF15, GSPT1, PTP4A2, COMT, PDZD4, FBXO22, GAS2L3, URGCP, TPM4, IL6, CCS, TRIAP1, KLHL27, GIPC1, MAFK, LUC7L3, ANK1, PIGK, DNTTIP2, PLCD3, FBXW5, TNIP2, MELTF, EFR3B, ZNF367, PGP, CUL3, MR1, HSPA8, ZFHX4, GJC1, NUP58, ADAM9, ARHGEF17, RAB10, RBM26, ATIC, ZNF460, NPDC1, NOSIP, ZFX, SLC35E3, IGF2BP1, ELK4, TBC1D2, SMCHD1, NAA15, PRKAA2, MAP4K2, CS, FBXO30, COX8A, LRP12, KANK3, TRMT2A, CDV3, COPE, HNRNPR, NDUFS8, DENR, CCNL1, USP1, TMED10, TM7SF2, CYBA, LRPAP1, SGSM2, TUBB4A, PHC3, TM9SF3, CES2, SIRT2, RPL13, CCSER2, MOB1A, PRELID1, INSIG1, DTYMK, PROSER2, TMEM259, IL27RA, CD70, CALM2, TMED2, FAM168B, SH3BGRL3, CRELD2, C6orf62, CDK12, TIAL1, PRPF39, GMDS, B4GAT1, RNF13, GSN, ORAI2, NDOR1, SCRIB, GNG12, MCOLN1, CEP55, SEMA4B, MLF2, EXOC8, PPP2R2A, NAPRT, SLC25A40, FBXL19, CSNK2A2, PRELID3B, EDA2R, CAAP1, CCDC138, CRIP2, ZBTB33, CDK6, LIMD2, COXFA4L3, SKIL, CKAP5, ISCU, ASPM, GUK1, VMP1, TPR, SLC2A4RG, TIA1, AKIP1, LPP, TRAM1, IGHMBP2, TMEM258, ATP11C, ACTR3, ATG5, GET3, AIFM2, TMPO, IFRD1, PLXNA1, HACD2, PPM1D, ABHD17A, CCNB2, MAP3K10, DBNL, B4GALT2, BAD, RIN1, SYDE1, ABHD12, RBM27, ACAA1, DLL1, FSCN1, TDP2, ANKRD9, PLEKHG4, HMGA1, PUM3, ZC3H12B, EXOSC4, TMEM92, EPHB4, SCAND1, SLC16A5, RGS17, AP2S1, HSPA4, FBXO45, PHB1, IL32, FAM222A, GPRC5B, SCAMP5, PFKL, ATP5MF, CCZ1, SETBP1, RPRD1A, GNG4, ERCC2, AGTRAP, SERBP1, PTGES3, TUBB2A, TSC2, ACSL3, SNX30, NIPAL3, ABCA3, TWF2, NABP2, SRSF10, PIGQ, ID3, ETFB, PRMT3, RECQL4, FADS3, CYFIP2, LENG8, MINK1, DDAH2, TSLIG3C, CAND1, FOXN3, GSTP1, LIN7C, MAPK11, MGRN1, UNC13D, UNG, ELAPOR1, STARD7, RPS6KA1, BTG2, TRIR, CKS1B, TEP1, UTP14A, RBM42, WDHD1, ANKRA2, MAN2B1, FADS1, QTMAN, RNMT, PAPOLA, MVD, PHF3, SEH1L, TRANK1, PPP1R12A, GAS2L1, ADRM1, PAPOLG, TP53I13, IVD, YOD1, LDLRAD3, ADAM12, IRF3, CCT8, STAG1, DDX17, KIF1C, SDC3, KLC2, ASPSCR1, FCGRT, AIP, CARD19, AZIN1, MROH1, MYL6B, INPPL1, DDIT4, CST3, HMG20B, PRR14L, PHLDA3, CCDC80, H1-0, NFE2L2, RAB3B, USP25, XRCC5, DOCK6, SUCLG2, YTHDF1, TRAF4, PIN1, PCBP2, NFIB, BLOC1S2, GTF2F2, ABCE1, ESYT1, TXNRD1, ENDOG, SLC39A13, GPS1, INO80E, MTCL2, DNM2, MZT2B, PI4KB, RALGDS, EIF1AX, NDUFA8, AR, THAP12, RRAS, NEDD4L, SH2D3A, GPBP1L1, PRKD2, SDSL, GCLC, GALE, USP39, QTGAL, TAF1C, LCAT, ENGASE, SMTN, PLAGL2, PSMB3, OTUD4, NPM1, KRT8, CMSS1, CAMK2G, TPRN, AP2M1, ZNF280C, ITGA3, UBXN11, PRPF40A, TDRKH, IL4R, LDB1, STK25, SLC4A11, ZNF79, NKTR, MYOM3, RBM38, CPSF7, MAP3K2, TIPE1, CCDC90B, ARFGAP2, GLCE, MCM2, CAPZA2, DUT, ARHGAP11A, VMA21, ETF1, HNRNPDL, E2F8, ZNF721, SNAPC1, BRAT1, DUSP14, PPP2R5A, FLYWCH2, VPS28, ALDH1A3, WFS1, WWTR1, ATP5F1D, CMPK1, EHD2, CSF1, TRAF1, PSMC3, ATXN1, WDR81, ATG3, ABCC10, TANC1, TRPC4AP, SF3B6, ATF3, GPC1, CTSZ, NME1, SRA1, ARFIP2, CCNT2, CORO1B, AMZ2, ECE1, DCBLD2, SLC10A3, SPCS3, SENP1, CTDSPL2, WEE1, SYNGR3, ARSB, UBE2D3, PDE4D, TEDC1, UBA6, RHOC, FBXL20, UBA2, PRAG1, PRPF31, SNF8, CLTB, TMEM160, TMEM94, ATAD2, ECT2, ERBIN, TTYH3, SAR1A, PHTF2, RNF181, STK17A, VSIR, TMEM41B, HELLS, RPL18A, FBXL18, SCARB1, DNAJC10, RB1CC1, ESRRA, MXD4, TSPYL1, ZNF207, SCRN2, DBF4, SEL1L, RBPMS, ASF1B, APBA3, PLPPR3, PPM1F, HLA-B, LARP4B, GNA12, SRRM1, LAGE3, CHTF18, PXDN, MAP3K11, MAMDC4, TNFAIP1, ACTR2, EPS8L2, UBXN6, FBXL15, PLCXD1, POGK, SAT1, NOTCH1, IDH2, NHERF2, APOBEC3B, TMED7, PGLS, SERPINE2, MARCHF7, EI24, ZDHHC16, SMARCA5, E2F2, SMC6, POLH, SBF1, NDRG4, SCD, RNF19B, MANEA, ARRDC3, DAGLA, ZMPSTE24, BCAT1, LTBP3, PIK3R3, FSD1, RLF, PGK1, DBNDD1, EBI3, RAB32, IFITM2, HSPA12A, CHAC2, EREG, FBXO44, RRS1, PPP3R1, BAX, THBS1, IQCE, FMR1, PAXX, CHST3, SPG7, XRN2, PPP1CB, ARVCF, SMIM26, CCNI, SEC63, DYNC2I2, LACC1, PCYT2, OPTN, MYC, TMEM129, INPP1, DHRS7, SIKE1, MORN4, KCTD11, PARP3, JUNB, GFUS, ROCK2, CANX, NRIP1, DCTN1, MRPL43, S100A13, LRRC58, ZFYVE1, ZNF385A, PLCXD2, RCCD1, SRSF3, TOR4A, MMGT1, SMNDC1, MAP4K5, PLK2, PEX16, MSH6, MAP7D1, PSIP1, SLC25A39, NIPSNAP2, PRKCZ, TMBIM1, PRKAR1A, USP12, PLXNA3, NEURL4, PDGFA, FAH, AMH, CCDC85B, SAMM50, TRIM3, SLC38A1, ACTA2, EML3, DOHH, STMN3, FHIP2A, TESK1, RHBDF1, SUMO1, ERO1A, ZNF146, NUFIP2, ERLIN1, PDXP, SDF2L1, FXR1, GARS1, MVB12A, DGKA, TMEM131, GINS4, MARCHF4, COQ8A, KLF13, PPP1R12C, PM20D2, CRKL, VAV1, NT5E, EPHA2, RTN4, CEP170B, ZNF273, CENPL, XYLT2, CD82, S100A3, KIF14, SLIT3, ANXA4, PLK1, B3GAT3, BAZ1B, PSMB6, ANKRD28, KDM4B, RFC5, ANO6, TXNDC5, PUM2, SLC12A7, ERRFI1, TMEM54, RPAP3, PLCB3, GAMT, ANKRD50, ZBTB17, ASXL2, PHF10, ADAMTS7, NEDD1, PDLIM1, CFAP97, COL6A1, ZDHHC6, BMI1, INTS13, UROD, PPP1CC, GPRASP2, CCDC34, DNMT3A, CYB5R1, GLO1, ZMYM2, RFNG, ZFP91, TARS1, RBPJ, ABCA2, NUBP2, SMS, TRAPPC1, ERAL1, DICER1, TENT4A, OPA1, FBXO27, NAGK, DNAJB5, PPFIBP1, BRMS1, MICAL2, NEU1, EXO1, PTK6
